Paper: PMC10576143
Gene lists read by software from the paper's tables and supplementary files (Rummagene). Names were converted to human gene symbols, whatever the organism studied; row order is not kept.

Column: pnas.2312126120.sapp.pdf-19-NES_3_76
Genes (37): UQCRFS1, COXFA4, COX5B, COX7A2L, UQCRC2, NDUFB5, ATP5MC1, ATP5MJ, CYC1, COX6A2, UQCR10, SDHB, NDUFA11, ATP5MC2, ATP5F1E, ATP5MK, ATP5ME, ATP5MGL, ATP5F1B, NDUFS2, COX7A1, ATP5MG, SDHD, UQCRC1, NDUFS3, NDUFB6, NDUFB9, NDUFC1, COX8C, NDUFA3, COX6A1, ATP5PD, COX7C, ATP5F1D, SDHC, NDUFA2, NDUFA8
